Gene lists read by software from the paper's tables and supplementary files (Rummagene). Names were converted to human gene symbols, whatever the organism studied; row order is not kept.

Genes (11): ALK, FGFR4, FGFR1, CDK4, PDGFRA, NF1, PIK3CA, KRAS, BRAF, CDK6, NRAS
Column: fonc-14-1340099.nxml-Table_2-Alteration

Genes (9): MYC, NRAS, MAP2K1, FLT1, KRAS, PTEN, MYCN, BRAF, CCND2
Column: Table_1.docx-0-First_analysis

Genes (13): RAF1, IGF2, AXL, MYC, PIK3CA, NF1, NRAS, FLT1, FLT3, PTEN, BRAF, MYCN, KRAS
Column: Table_1.docx-0-Second_analysis

Genes (5): PIK3CA, BRAF, NDP, TSC2, MYCN
Column: Table_1.docx-0-Third_analysis

Paper: PMC10865092
